Paper: PMC8953659
Gene lists read by software from the paper's tables and supplementary files (Rummagene). Names were converted to human gene symbols, whatever the organism studied; row order is not kept.

Column: main.nxml--Symbol
Caption: xenobiotic metabolism are represented in Fig. 6A and supplemental Fig. S6 and detailed in **Table 3**  Proteins involved in xenobiotic and glutathione metabolismADH5Aldh1a7CATCES1GLO1GPX1GSRGSTA3Gsta4GSTA5GSTK1GSTM1GSTM2Gstm3GSTM5GSTO1GSTP1Gstt1IDH1MGST1PDIA3PEBP1PGDPORPRDX1PRDX2PRDX3PRDX4PRDX5PRDX6Prdx6bSOD2
Genes (27): SOD2, GSTO1, PRDX6, GSTP1, GSR, GSTM1, PGD, PRDX5, PRDX3, CES1, GSTM2, IDH1, ADH5, GSTA3, CAT, GSTK1, PRDX1, PRDX2, PRDX4, PEBP1, GLO1, PDIA3, GPX1, GSTA5, MGST1, POR, GSTM5

Column: mmc6.xlsx-LRP1_network_AND_Club_LRP1_KO-Unnamed_0
Caption: Supplemental Table S5
Genes (24): TLN1, CANX, HSPD1, HSP90B1, ANXA1, CALR, TUBB3, TUBB2A, LTF, DPP4, TUBA4A, HNRNPL, VCL, TUBB4B, CSRP1, CTSD, HSPA5, SEPTIN7, TUBB2B, PC, CAV1, HSP90AA1, PSAP, TUBB4A

Column: mmc7.xlsx-Exclusive_of_LRP1_network-Unnamed_0
Caption: Supplemental Table S6
Genes (308): CD14, THBS2, PRKCH, PTPN11, TCF4, F8, EHD1, CDH2, ANLN, IKBKB, SLC25A46, FN1, CD36, PACSIN1, RIC8B, SYK, WNT5A, BLMH, HASPIN, NOTCH3, GLMP, HNRNPDL, PID1, S100B, RHOA, SLC25A23, CACNA1A, MAPT, SLK, MTNAP1, SCN3A, SLC2A4, ITGB1BP1, PRKCE, PRNP, FCN2, SLC2A3, TNKS2, C1QA, APOC1, LRP1, RNF4, SLC25A6, TFPI, ASPSCR1, PLXNB1, RPUSD3, ZFYVE26, TTPA, TCAF1, TUBB8, NOCT, ERFE, MAP1A, ZFP41, MMP2, IGFBP3, MMP16, SRC, CHFR, APBB3, PTGES2, PSEN1, SERPINE1, INTS6, YARS2, TNF, MMP13, SORL1, JAG1, PDGFB, KAT5, SERPINA1, SERPING1, STAT4, APBB1, APBB2, SEPTIN8, MTO1, ABCA1, PTPRR, NDUFAF7, CTSG, PPP6C, CCL2, DCN, LDLR, DDIT3, FDFT1, SMOC1, OCLN, MAP2K7, PLP1, RPL23, SERPINC1, RELA, F9, SLC25A30, CNP, FANCD2, CCL3L3, MTPAP, GIPC1, ITGB1, NPC2, APBA2, CDH1, GATB, TYW3, TUBA1A, NEDD9, NOS1AP, VTN, LCAT, INSR, MBP, SLC26A6, FBXO6, ERAL1, MEOX2, C4BPB, CBL, CTNNA2, ABCG5, GSK3B, ALG3, MAG, RANBP9, MAPRE1, MRC2, GRIN2B, RAC1, PXN, PLAU, LRP1B, MAP2K1, A2M, SQSTM1, SNRNP70, LRP4, DUSP10, SENP1, WT1, CC2D1A, AKT1, CAMK2A, LIPC, CCN2, IDE, ELANE, LRP2, MMP17, SMO, C1R, ROCK2, WNT1, PAPSS1, PLIN2, NUP155, SHC1, TIMP1, ABCG8, CEP192, PLCB1, COPS5, RXFP2, LPL, AGT, SERPINB3, SKIL, MTDH, C1QB, PSEN2, GRIN2A, MAPK8IP1, NOS3, IHH, NOS2, PABPN1, TBC1D4, COL3A1, HPX, IGF1R, RTEL1, PRKCA, ANAPC10, LEP, ITGAM, SEPTIN2, MAPK8IP2, ADGRE1, COL1A1, MDK, SEPTIN4, SERPIND1, PLAUR, FMR1, ADAMTS4, LRPAP1, THBS1, GNAO1, PLD3, UBA52, NME4, APOE, PDIA2, ATPAF1, FURIN, SLC16A3, PDGFRB, PADI2, LCOR, VLDLR, ATF6, USP3, VPS29, LGALS9, HARS2, SAMD1, RAB34, MAP1B, NCSTN, SOWAHC, ADAMTS5, KCTD18, SERPINF1, FZD1, FOXF2, SHH, VIRMA, IKZF1, MMP14, LEPR, MMP9, DLG4, WNT10B, GRIN1, MTG2, PLAT, GNB2, PRKACA, IPO9, KCNMA1, TIMP2, GRIA1, IL4, CUBN, TGFB1, SRF, C3, CCL4, LDLRAP1, LRP8, SREBF2, TNKS, PTGS2, C1QC, NGF, ANKS1B, DAB1, PRKCB, MELTF, MYO18A, ZC3H8, CREB1, GULP1, FOXB1, NSFL1C, PLA2G4A, TIMP3, EGFR, LPA, IL1B, CD68, GFPT2, MBL2, LOXL2, BCKDHB, TUT7, GLI2, DAB2, APP, NPRL3, IL6, SNX17, GLI3, GCNT1, GLUL, C1S, TTC19, CSNK1D, DIAPH1, PZP, STUB1, BACE1, SLC25A25, CASP8, VWF, COL1A2, MAPK3, CALCR, GFPT1, PTCD2, YWHAG, INTS3, MMP15, SYNJ2BP, CHUK

Column: mmc5.xlsx-Exclusive_of_club_LRP1_KO-Unnamed_0
Caption: Supplemental Table S4
Genes (343): PRDX6, ACTC1, NAXD, MGST1, MYH9, HSPA4, KRT18, FKBP2, HADH, SEC14L2, LGALS1, COTL1, PPP1CA, LMAN2, CA2, PDIA3, RPL11, YWHAZ, ATP6V1A, CTSS, ADD2, ARPC1B, PRDX1, OAT, EPB42, BLVRA, PCBP1, NME2, SLC4A1, TALDO1, HNRNPC, MYL12B, GAPDH, RPS8, DLST, HYOU1, HSD11B1, FASN, RUVBL1, ACO2, TST, ATP5PB, S100A10, HBZ, CTSB, AQP1, SFTPB, IDH2, INMT, ALDH3A1, OXCT1, CYP2F1, EPPK1, GNAI2, CTSC, HNRNPH1, FABP4, MYH14, CPA3, EPB41, TUBA1B, NACA, USP5, NPM1, ACADS, P4HB, TPPP3, SLC25A5, MYH10, TUBA8, KRT2, PRDX5, RAB11B, ANXA2, TUBB1, PDIA4, TUBAL3, EEF1D, CBR1, SPTA1, ACAA2, ALDOC, PRPH, AP1B1, DPYSL2, GDI2, GANAB, SCPEP1, CROCC2, AK3, GSTA3, TUBA1C, CTSH, C1QBP, PPIB, ANXA6, CLTC, PSME1, EZR, NAXE, LDHB, CAT, RAN, CYC1, GFAP, ACTG1, GLUD1, SOD2, DDOST, DBI, CAPZA2, SDHA, TBC1D30, HNRNPA0, HSPA8, ACTN4, GSTA5, CFL1, ADH1C, RPSA, MYL6, PTPN6, GSN, PTPA, PSMC5, COX4I1, GSR, PPIA, VCP, GDI1, CAVIN1, LGALS3, ATP5F1B, PFN1, MYLK, FABP5, FMO2, PPP2R1A, CAPG, PLIN4, MDH1, YWHAE, NUCLEOLIN, HNRNPH2, HSPB1, KRT1, SELENBP1, ADH5, KCTD12, ATIC, CCT2, MACROH2A1, ALAD, G6PD, GSTP1, ANXA4, ATOX1, VAT1, GLOD4, ATP5F1A, ABRACL, LMNB1, LMNB2, ANXA3, DECR1, CES1, PRDX4, PDHA1, AHNAK, ANXA5, GOT2, AHCY, SAMHD1, VDAC1, POR, CA1, APEH, ACOT7, GSTO1, IQGAP1, TKT, TUBB6, ACTA1, SFTPA1, PTGES3, TPT1, RAB1A, DSTN, LDHA, ALDH1A2, RPN2, LTA4H, SH3BGRL3, PSMA7, CAP1, CNDP2, HNRNPD, EEF1A2, ACTN1, LMNA, WDR1, MSN, LYZ, EEF1A1, TMED10, H2BC17, TMT1A, KRT7, SCP2, COX5A, GSTM5, ECHS1, CYCS, ARF4, SEC14L3, ACSF2, PGAM1, PTBP1, SLC25A3, ANXA7, MDH2, PEBP1, ACTR3, ARHGDIA, HBG2, ARHGDIB, ACLY, HSP90AB1, TARDBP, ATP5PO, ARF3, GSTM2, GSTM1, ALDH6A1, HNRNPF, UBA1, MYH11, KRT19, DLD, ACADL, TUBB, TXN, RDX, CYRIB, OGDH, PRDX3, HNRNPA2B1, RPS4Y1, PKM, IFI30, ATP6V1E1, ACTBL2, ATP1A1, EIF5A, VDAC2, HBB, DDX39B, KRT8, PTGIS, GDA, TPI1, MAOB, AKR1A1, RPS12, LCP1, UGT1A6, CCT3, RNH1, BPHL, ALDOA, DES, ATP6V1B2, LAMP3, ENO1, HSPA9, FH, HNRNPK, VIM, SPTBN1, ACAT1, RPLP2, SPTAN1, LSP1, PRDX2, EHD2, EEF2, ACTB, ATP5PD, ALDH2, PPP1CB, ACTA2, EPHX1, CORO1A, PLS3, ATL3, CBX3, YWHAH, VDAC3, RPL9, ACTR3B, SLC25A4, GPX1, PON3, TAGLN2, RBMX, ALDH1A1, KRT15, PLEC, TPM3, RHOC, ACTG2, FLNA, PDHB, HNRNPAB, UQCRC1, OGDHL, PGD, TGM2, SMPX, ANK1, GSTK1, SPTB, PDIA6, ALB, FDPS, CLIC1, RACK1, MPP1, HADHA, HNRNPU, MYL12A, GLO1, ANXA11, PARVA, PNP, XDH, IDH1, H2BC1, ALCAM, SUCLG2, GPI, ECH1, IDH3A

Column: mmc8.xlsx-Sheet1-Supplemetal_table_S7_Proteins_identified_in_WT_and_Club_LRP1-_-_mice_exposed_to_room_air_and_6_months_of_smoke
Caption: Supplemental Table S7
Genes (367): ATP6V1E1, LAMP3, DDOST, TUBB1, VDAC2, COX5A, DPYSL2, TUBB2B, YWHAH, FABP4, ALDH2, PSAP, WDR1, LCP1, RPS8, ATP6V1B2, LYZ, TUBA1B, ADH5, PKM, LTA4H, PDIA6, CYRIB, POR, ACAT1, ACADS, PSME1, CLIC1, SAMHD1, RAB11B, GSTM2, CFL1, SPTA1, ANXA2, ACAA2, PDHA1, ACTB, PC, SH3BGRL3, SPTBN1, ACTA1, GDI2, TBC1D30, ALB, GLO1, EHD2, KRT18, LMNA, HADH, HNRNPAB, ACTN1, CA1, ENO1, ACTG2, RDX, HSP90B1, SEPTIN7, SLC25A3, CANX, KCTD12, SPTAN1, TUBA8, RPN2, PSMC5, DSTN, GSN, ARF4, KRT7, HSP90AB1, RPL11, RPS4Y1, IQGAP1, NUCLEOLIN, FMO2, CTSB, TPPP3, MAOB, RPLP2, MACROH2A1, PRDX6, SLC4A1, PPIB, USP5, EIF5A, TXN, UBA1, UQCRC1, G6PD, CSRP1, PRDX5, ALDOA, HSPA5, PON3, YWHAZ, RAB1A, EPHX1, HNRNPK, ALDOC, CTSD, ACLY, UGT1A6, ACSF2, GSTM5, CORO1A, GSTM1, GPX1, TMT1A, FASN, GSR, GANAB, HNRNPA0, LMAN2, EEF1A2, RPL9, ACOT7, GSTP1, PPP2R1A, GAPDH, SUCLG2, NAXE, CBR1, PNP, RHOC, PRDX2, PFN1, INMT, ANXA6, APEH, ATIC, LGALS3, MYL12B, CNDP2, FH, ECHS1, PRPH, RPS12, DECR1, PPIA, BLVRA, FLNA, YWHAE, AKR1A1, TGM2, MYH10, AK3, LSP1, TUBB3, HSPA9, ANXA1, KRT15, ACTBL2, TALDO1, TUBB4B, CYC1, ATP1A1, AP1B1, CTSS, MYH11, TMED10, PDIA4, PDIA3, CALR, DLST, PTPN6, GSTA5, PARVA, HNRNPD, TKT, PRDX1, IFI30, SLC25A5, COTL1, VIM, OGDHL, VCL, IDH2, ALCAM, ATP5PB, PTGIS, CA2, CLTC, IDH3A, P4HB, NACA, PPP1CB, TPT1, VAT1, ATOX1, NPM1, LMNB2, ATP5PO, CAP1, GSTO1, SDHA, DBI, HNRNPC, TUBA1C, FDPS, FKBP2, GSTA3, OGDH, SLC25A4, PGAM1, H2BC17, EPPK1, VDAC3, ARHGDIB, ACTC1, RUVBL1, PSMA7, PRDX3, VCP, PLIN4, KRT19, ACTN4, LDHA, CPA3, ALDH1A1, TAGLN2, CAVIN1, GLOD4, EZR, ATP5F1B, CBX3, ALDH6A1, ANXA5, PTBP1, RAN, PPP1CA, SCPEP1, HNRNPA2B1, SPTB, PTGES3, MYL12A, MYL6, IDH1, PDHB, CTSH, SFTPB, CAV1, EEF2, ATL3, MYH14, TUBB4A, KRT1, SEC14L2, HBG2, MYLK, NAXD, DPP4, FABP5, DLD, HADHA, ANXA11, SEC14L3, MPP1, HSPD1, CCT2, HNRNPH1, HSPA8, ACADL, CTSC, TPM3, HBB, SELENBP1, ADD2, OAT, C1QBP, S100A10, PLEC, PTPA, GSTK1, GDA, ATP6V1A, ARF3, PCBP1, SMPX, ACO2, HYOU1, RNH1, HSPA4, ALAD, MGST1, SOD2, EPB42, RPSA, ABRACL, ANXA4, GDI1, EPB41, GPI, HBZ, ATP5PD, ARPC1B, ANXA7, GFAP, COX4I1, HNRNPU, EEF1D, VDAC1, NME2, ALDH3A1, ACTG1, TARDBP, ACTR3B, LMNB1, MSN, RBMX, HNRNPH2, AQP1, ADH1C, H2BC1, KRT2, LGALS1, OXCT1, ACTR3, ARHGDIA, LTF, ANXA3, MYH9, CAPZA2, TUBB2A, MDH1, CROCC2, TST, TUBAL3, AHNAK, CAT, CYCS, TUBB6, TUBA4A, PLS3, BPHL, SCP2, ECH1, TPI1, HSD11B1, XDH, PGD, DES, RACK1, HSP90AA1, ACTA2, AHCY, ATP5F1A, HNRNPF, CAPG, DDX39B, GOT2, CES1, TLN1, ALDH1A2, EEF1A1, GNAI2, MDH2, PEBP1, ANK1, TUBB, HSPB1, GLUD1, HNRNPL, SFTPA1, PRDX4, LDHB, KRT8, CYP2F1, CCT3
